Paper: PMC2707263
Gene lists read by software from the paper's tables and supplementary files (Rummagene). Names were converted to human gene symbols, whatever the organism studied; row order is not kept.

Column: v1.xml-TABLE_1-Genes_or_QTLs_on_Both_Maps
Genes (23): ACADVL ADRA2A ADRB2 AMPD1 APOA1 ATP1A2 ATP1B1 CNTFR COMT CYP19A1 DRD2 GNB3 GYS1 IGF1 IGF2 IL6 LPL MSTN NOS3 PPARG PPARGC1A TGFB1 TNF

Column: v1.xml-TABLE_1-Mouse_Models_Available
Genes (15): ACE ADRB1 ADRB3 APOE ESR1 LEP LIPC MC4R NPY PPARA PRLHR S100A1 SERPINE1 UCP1 UCP3

Column: v1.xml-TABLE_1-Unnamed_3
Genes (13): ACADVL ADRA2A ADRB2 ADRB3 CYP19A1 IL6 MC4R MSTN PPARA PPARG TGFB1 TNF UCP2
